Paper: PMC6550133
Gene lists read by software from the paper's tables and supplementary files (Rummagene). Names were converted to human gene symbols, whatever the organism studied; row order is not kept.

Column: CAS-110-2033-s009.docx-0-Table_S2_Gene_list_which_associated_with_early_recurrence_of_HCC_and_had_high_expression_in_the_tumor_lesion
Caption: against normal liver cells. As a result, we detected LOX (Figure 1 and Table **S2**)  Click here for additional data file
Genes (22): STK3, GBA1, PTH2R, SPOCK1, CCL20, STC1, FOXK2, PCSK5, SHC3, CYC1, CYP17A1, RALA, TYMS, ASRGL1, LOX, OGDH, PFKFB2, CTSA, SLC35B1, TNFAIP1, PRKCA, ATP6V0B
